Source: Rummagene, which extracts columns of genes from supplementary tables. Genes are given as human symbols even where the study used another organism, and not in the table's order.

Genes (9): ATP5PF F10 F11 F2 F3 F5 F7 F8 F9
Column: cancers-13-05233.nxml--Unnamed_0
Caption: breast osteosarcoma, one ductal apocrine carcinoma, one complex adenoma, and one mast cell tumor (**Table 5**)  Histopathological and clinical data of female dogs with newly diagnosed BCF1F2F3F4F5F6F7F8F9F10F11

Paper: PMC8533706
